Paper: PMC8377428
Gene lists read by software from the paper's tables and supplementary files (Rummagene). Names were converted to human gene symbols, whatever the organism studied; row order is not kept.

Column: Table_1.docx-4-Gene_Symbol
Caption: well as innate and adaptive immune response pathways (84 genes) (QIAGEN, Cat. no. PAHS-052Z) (**Tables S2A, B**)  Click here for additional data file
Genes (7): CXCL10, GAPDH, IFNG, IL13, IL1R1, MPO, NLRP3

Column: Table_1.docx-5-Gene_Symbol
Caption: well as innate and adaptive immune response pathways (84 genes) (QIAGEN, Cat. no. PAHS-052Z) (**Tables S2A, B**)  Click here for additional data file
Genes (18): C3, CD40LG, CD80, CD86, CXCL10, CXCL8, GAPDH, HPRT1, ICAM1, IL1A, IL1R1, IL6, MX1, RAG1, RORC, STAT1, TLR5, TRAF6

Column: Table_1.docx-7-Gene_Symbol
Caption: well as innate and adaptive immune response pathways (84 genes) (QIAGEN, Cat. no. PAHS-052Z) (**Tables S2A, B**)  Click here for additional data file
Genes (20): CD180, CD80, CLEC4E, CSF3, CXCL10, CXCL8, GAPDH, IFNG, IL1A, IL6, IRF1, PTGS2, SARM1, SIGIRR, TICAM2, TIRAP, TLR5, TLR9, TOLLIP, TRAF6
